Source: Rummagene, which extracts columns of genes from supplementary tables. Genes are given as human symbols even where the study used another organism, and not in the table's order.

Genes (18): EP300, ERVW-1, EZH2, GATA2, JUND, METTL14, METTL3, MLKL, NANOG, PEG10, PEG3, RIPK3, SDC1, TEAD1, TEAD4, TJP1, YTHDC1, YTHDF2
Column: 41467_2025_67484_MOESM1_ESM.pdf-2-Antibody

Genes (8): CGA, ERVW-1, GDF15, PSG11, PSG3, PSG7, PSG9, SDC1
Column: 41467_2025_67484_MOESM6_ESM.xlsx-Fig_S4o-Fig_S4o

Paper: PMC12823569
